Gene lists read by software from the paper's tables and supplementary files (Rummagene). Names were converted to human gene symbols, whatever the organism studied; row order is not kept.

Genes (5): ADIPOQ IL6 LEP LEPR TNF
Column: v1.xml-Table_1-Gene

Paper: PMC2879625
